Paper: PMC7450558
Source: Rummagene, which extracts columns of genes from supplementary tables. Genes are given as human symbols even where the study used another organism, and not in the table's order.

Column: 12864_2020_6998_MOESM2_ESM.xls-Table_S4-Paralog_Genes
Caption: a circular DNA intermediate that opens in a unique and distinct point (B/C) (Fig. **1**)  Additional file 2: Table S1. Genomic coordinates of duplicated SD clusters and blocks and identity percentage between duplicates. * Duplication 1 in SD clusters 15 and 16 is present twice because there are SD blocks with different sizes between duplication 2 and duplication. Table S2. Ratio of repetitive elements content size versus total size of cSDPs or corresponding chromosomes. Table S3. Repetitive elements overlapping the closing, opening and insertion breaking junctions during the formation and integration of the circular intermediates. Percentage of repetitive elements in 500 bp of sequence flanking each side of the respective junction are shown in parenthesis and in bold numbers. Table S4. NCBI RefSeq curated elements described in the cSDP regions. This table shows the different elements described in the RefSeq curated database that are included in the cSDP regions. In the column “Paralog genes” those genes that may have paralog genes are highlighted in bold. Anc: ancestral; der: derivative; dup: duplicon; BX: Block number X of the cSDP. *: UPK3c is not described in RefSeq, but corresponds to UPK3BL. EST DB249571 shows the expression on the derivative sequence of the first 3 exons of ancestral UPK3c. Table S5. Description of the 160 putative SD cluster pairs. This table shows the 160 hits of putative SD clusters pairs, highlighting in green colour those 34 which have a reliable homology plot and there is a breaking junction between the two SD cluster pairs. Dup1: Duplication cluster 1; Dup2: Duplication cluster 2; Alignment length: Length of the alignment between Dup1 and Dup2 in nucleotides; Aligned matches: Number of matching nucleotides in the alignment in nucleotides; Match fraction: Fraction of matching nucleotides; SD blocks: Number of blocks involved in the putative SD cluster pairs; AB: Values belonging to the A-B block described in the proposed mechanism; CD: Values belonging to the C-D block described in the proposed mechanism; Duplication color code: green - putative SD cluster pair with reliable homology plot and a breaking junction between the SD cluster pairs
Genes (17): GKAP1 KIF27 NUTM2F NUTM2G PCDH11X PCDH11Y POLR2J3 RASA4 SLC29A4 SLC71A2 SPDYE1 SPDYE2 TGIF2LX TGIF2LY TNRC18 UPK3BL1 UPK3BL2
